Paper: PMC11914506
Gene lists read by software from the paper's tables and supplementary files (Rummagene). Names were converted to human gene symbols, whatever the organism studied; row order is not kept.

Column: 44318_2025_372_MOESM9_ESM.xlsx-Htr5p50_novel_mutations-Gene; 44318_2025_372_MOESM9_ESM.xlsx-Htr5p50_novel_mutations-Hugo_Symbol
Genes (81): TMEM151B, ARHGAP28, RNASE4, CAPN5, YWHAH, SLC16A7, ABI1, TGM6, AMER3, GSE1, ZNF30, ESM1, KCNG1, GAL3ST2, TBC1D17, SOX3, SLC22A8, SPTBN5, PMF1, PCDHGA5, CLEC20A, BACC1, PAN2, EIF3B, PNPLA6, SAXO4, KIAA1217, RFX1, DENND5A, KLHL34, DGKI, INPP5J, ANKRD18B, CORO1C, ZNF273, KAT6A, RUBCN, TOR1AIP1, PIGG, APP, AMH, BFSP2, CAMKV, STON1, DTNB, SRRM4, TRIM38, LRRC19, SLC35F4, YIPF7, CTIF, MARCHF9, MECR, RANBP2, ROR1, NIPBL, LHX4, ERICH3, TTLL2, FLRT1, PRDM15, MAPRE3, OTOF, TFR2, NLE1, MMP15, CNGB3, RPF1, TBC1D32, KBTBD6, RPN1, MYADML2, FUT4, PINLYP, GK2, RAD54L, IRAK4, TAF1D, HMGCR, PCDHB15, GUCY1A1

Column: 44318_2025_372_MOESM9_ESM.xlsx-Rtr21p50_novel_mutations-Gene; 44318_2025_372_MOESM9_ESM.xlsx-Rtr21p50_novel_mutations-Hugo_Symbol
Genes (12): AMER1, SETDB1, KCTD17, SGCD, F13B, MYCBP2, ERCC6, TAOK1, RORB, PDZRN3, TP53BP1, NPHP3

Column: 44318_2025_372_MOESM15_ESM.pdf-1-Unnamed_2
Genes (5): CCK, SLC1A3, SCD, KPNA2, UBE2T

Column: 44318_2025_372_MOESM15_ESM.pdf-1-Hte5
Genes (5): NES, BCL2L13, VIM, PRPF19, UBE2T

Column: 44318_2025_372_MOESM15_ESM.pdf-1-HCT116
Genes (8): CRYM, BCL2L13, CTSA, GLB1, H2BC11, PRPF19, KITLG, H2BC5

Column: 44318_2025_372_MOESM15_ESM.pdf-2-Rtr5
Genes (5): PRPF19, ARHGDIB, AKR1C1, OAT, CASP1

Column: 44318_2025_372_MOESM15_ESM.pdf-3-Unnamed_5
Genes (5): C1QTNF2, NCOR2, PTPRCAP, TRAF3IP3, ACAP1

Column: 44318_2025_372_MOESM15_ESM.pdf-3-Unnamed_7
Genes (7): PUS7, OAT, HEATR1, PRPF19, SMPD4, TFB2M, NAT10

Column: 44318_2025_372_MOESM15_ESM.pdf-6-CORO1C
Genes (13): RPN1, NIPBL, IRAK4, TBC1D17, CTIF, TRIM38, PNPLA6, MECR, CAPN5, SLC16A7, TOR1AIP1, ABI1, YWHAH
